Paper: PMC4777922
Gene lists read by software from the paper's tables and supplementary files (Rummagene). Names were converted to human gene symbols, whatever the organism studied; row order is not kept.

Column: fcimb-06-00026.nxml--Gene
Caption: scores. There were quadratic relationships (P < 0.03) among all genes shown in Table **5**  Correlation of total collagen protein and mRNA levels of COL1A1, COL3A1, TNFα, TLR4, IL-1β, TNC, VEGF, TNX, ITGA2, ITGB1, TIMP3, TIMP2, TIMP4, MMP2, MMP2/TIMP2, MMP2/TIMP3, MMP2/TIMP4, and MMP2/TIMPs with footpad lesion scoreTotal collagenCOL1A1COL3A1TNFαTLR4IL-1βTNCVEGFTNXITGA2ITGB1TIMP3TIMP2TIMP4MMP2MMP2/TIMP2MMP2/TIMP3MMP2/TIMP4MMP2/TIMP
Genes (12): TIMP3 ITGB1 MMP2 TIMP4 TNXB TIMP2 ITGA2 TLR4 COL3A1 VEGFA COL1A2 TNC

Column: fcimb-06-00026.nxml--Item
Genes (12): TIMP4 ITGA2 TLR4 COL3A1 VEGFA COL1A1 TIMP3 TNXB TNC MMP2 ITGB1 TIMP2
